Paper: PMC4050257
Source: Rummagene, which extracts columns of genes from supplementary tables. Genes are given as human symbols even where the study used another organism, and not in the table's order.

Column: ncomms4995-s2.xlsx-proteinGroups-Gene_names
Caption: Supplementary Data 1List of Tal1 associated proteins identified by mass spectrometry
Genes (606): AARS1, ACACA, ACACB, ACLY, ACTL6A, ACTN4, ACTR2, AHNAK, ALDOA, ALOX12B, ALYREF, AMER3, ANXA1, ANXA11, ANXA3, ANXA7, APCS, API5, ARF4, ARF5, ARHGDIA, ARHGEF2, ARL1, ARL8B, ARPC2, ATP13A1, ATP5F1A, ATP5F1B, ATP5F1D, ATP6V0D1, ATXN2L, AZU1, BAG6, BCAS2, BCLAF1, BLVRB, BPIFA1, BRD10, BRD4, BUB3, BZW2, C1QB, C1QC, C5, CACYBP, CALR, CALU, CAND1, CAP1, CAPG, CAPN1, CAPNS1, CAPRIN1, CAPZB, CARS1, CASP14, CBFA2T2, CBFA2T3, CBX3, CCAR1, CCAR2, CCT2, CCT3, CCT4, CCT5, CCT6A, CCT7, CCT8, CD2AP, CDC42, CDC5L, CDK1, CDSN, CELF1, CFL1, CHERP, CLIC1, CLINT1, CLTC, CNBP, COMT, COPA, COPB1, COPB2, COPG2, COPS4, COPZ1, CORO1C, CPSF1, CPSF2, CPSF3, CPSF6, CPSF7, CRKL, CSE1L, CSNK2B, CST1, CST2, CSTA, CSTF3, CTSG, CTTN, DAZAP1, DCTN2, DDB1, DDX1, DDX17, DDX39B, DDX41, DDX42, DDX5, DHX15, DHX9, DIABLO, DIAPH1, DMBT1, DNAJB1, DNAJC9, DNM2, DUT, ECH1, EDC4, EEF1B2, EEF1D, EEF1G, EEF2, EFHD2, EFTUD2, EIF2S1, EIF2S2, EIF3E, EIF3J, EIF3K, EIF4A3, EIF4E, EIF6, ELAVL1, EMD, ENO1, ENTPD8, EPRS1, ERGIC1, ERH, ESYT1, EXOSC4, EZR, F13A1, F2, FARSB, FASN, FAU, FEN1, FERMT3, FGF7, FHL3, FKBP3, FLG, FLNA, FLNC, FLOT1, FSCN1, FUBP1, FUBP3, G3BP1, GANAB, GCN1, GGCT, GLRX3, GM2A, GSE1, GSN, GSTO1, GSTP1, GTF2I, H2AC21, H4C1, HADHB, HAL, HBG1, HBG2, HBZ, HCFC1, HDAC1, HDLBP, HIC2, HMG20A, HMGB2, HNRNPA0, HNRNPA2B1, HNRNPA3, HNRNPAB, HNRNPD, HNRNPDL, HNRNPF, HNRNPH1, HNRNPH3, HNRNPK, HNRNPL, HNRNPM, HNRNPR, HNRNPU, HNRNPUL1, HRG, HSP90AA1, HSP90AB1, HSP90B1, HSPA1A, HSPA5, HSPA8, HSPA9, HSPB1, HSPD1, HYOU1, IARS1, IFNAR1, IGF2BP1, IGF2BP3, IGFBP3, ILF2, ILF3, IPO7, IQGAP1, ITGB3, ITIH1, ITIH4, JAGN1, JCHAIN, JUP, KATNAL2, KDM1A, KHDRBS1, KHSRP, KIF2C, KPNB1, KRT3, KRT33B, KRT34, KRT6C, KRT7, KRT75, KRT77, KRT80, KRT85, LAMB1, LCP1, LDB1, LDHA, LDHB, LGALS1, LGALS7, LMAN2, LMNA, LMNB1, LMO2, LRPPRC, MAP4, MAPK1, MAPRE1, MATR3, MCCC1, MCCC2, MCM2, MCM3, MCM4, MCM5, MCM6, MCM7, MDH1, MDH2, MED15, MGST2, MIF, MRE11, MROH2A, MSN, MTHFD1, MTREX, MUC5B, MUC7, MYH10, MYH14, MYH9, NACA, NAPA, NASP, NCCRP1, NHP2, NOLC1, NONO, NOP10, NPM1, NPM3, NSUN2, NUCLEOLIN, NUDC, NUMA1, NUP214, P4HB, PA2G4, PABPN1, PADI4, PAICS, PARP1, PARVB, PC, PCBP1, PCBP2, PCCA, PCCB, PCMT1, PDCD6, PDCD6IP, PDIA3, PDIA6, PDK4, PEBP1, PFKL, PGD, PHGDH, PHKG2, PIGR, PKP1, POLR2H, PPIA, PPIB, PPIH, PPIL2, PPP1R10, PPP2R1A, PRDX1, PRDX2, PRDX3, PRDX5, PRDX6, PRKCSH, PRKDC, PRPF19, PRPF3, PRPF31, PRPF40A, PRPF6, PRTN3, PSAT1, PSMA2, PSMA3, PSMA5, PSMA6, PSMB2, PSMB5, PSMB6, PSMC1, PSMC2, PSMC3, PSMC4, PSMD11, PSMD12, PSMD13, PSMD2, PSMD5, PSMD8, PSME1, PSME2, PSME3, PSMG2, PSPC1, PTBP1, PTGES3, PUF60, QKI, RAB1A, RAB1B, RAB21, RAB27A, RAB35, RAB5A, RAB5B, RAB5C, RAB7A, RACK1, RAD23B, RAD50, RAMAC, RAN, RANBP1, RARS1, RBM10, RBM12, RBM25, RBM26, RBM8A, RCC1, RCOR1, RCOR3, REEP6, RFC2, RFC3, RFC4, RNH1, RPA1, RPL10, RPL10A, RPL11, RPL12, RPL13, RPL13A, RPL15, RPL17, RPL18, RPL18A, RPL19, RPL21, RPL22, RPL23, RPL23A, RPL26, RPL27, RPL27A, RPL28, RPL30, RPL31, RPL32, RPL34, RPL35, RPL35A, RPL36A, RPL7, RPL8, RPL9, RPS11, RPS12, RPS13, RPS14, RPS15, RPS15A, RPS16, RPS18, RPS19, RPS20, RPS23, RPS24, RPS25, RPS29, RPS3, RPS3A, RPS5, RPS6, RPS7, RPS8, RPS9, RTN1, RTN4, RUVBL1, RUVBL2, SAP18, SAR1A, SARNP, SART1, SART3, SBSN, SCAMP2, SEC22B, SEC23B, SEC24C, SERBP1, SERPINC1, SET, SF1, SF3A1, SF3A3, SF3B1, SF3B2, SF3B3, SF3B4, SF3B6, SFN, SFPQ, SH3BGRL3, SMAP2, SMARCB1, SMARCC1, SMARCC2, SMC1A, SMC3, SMC4, SNAP29, SND1, SNRNP200, SNRPA, SNRPA1, SNRPB2, SNRPC, SNRPD1, SNRPD2, SNRPD3, SNRPE, SNU13, SNX6, SOD1, SRI, SRP14, SRP72, SRRT, SRSF1, SRSF3, SRSF7, SRSF9, SSB, SSBP1, SSBP2, SSBP3, SSR4, SSRP1, STIP1, STMN1, STMN2, SUB1, SUPT16H, SYMPK, SYNCRIP, SYNGR2, TAGLN2, TAL1, TALDO1, TARDBP, TBL3, TCERG1, TCF12, TCF3, TCF4, TCOF1, TCP1, TGM3, THOC6, THRAP3, TIPRL, TKT, TMED10, TMED2, TMED9, TMPO, TNPO1, TNPO3, TOP2B, TOX4, TPI1, TPM3, TPR, TRA2B, TRAP1, TRIM25, TRIM28, TSN, TUBA1C, TUBA4A, TUBB, TUBB1, TUBB4A, TUBB4B, TUBB6, TUFM, TXN, UBA1, UBAP2L, UBE2K, UBE2L3, UBE2M, UBTF, UCHL5, UNC13D, USO1, USP7, VAMP5, VAPA, VARS1, VASP, VAT1, VCL, VCP, VDAC2, VIM, VPS28, WARS1, WDR5, WDR82, XPO1, XPO5, XPO7, XPOT, XRCC1, XRCC5, XRCC6, YARS1, YWHAB, YWHAE, YWHAG, YWHAH, YWHAQ, YWHAZ, ZBTB33, ZC3H11A, ZCCHC8, ZFR, ZMYND11, ZNF207, ZNF24, ZNF629
